Paper: PMC10713652
Source: Rummagene, which extracts columns of genes from supplementary tables. Genes are given as human symbols even where the study used another organism, and not in the table's order.

Column: 41467_2023_44040_MOESM4_ESM.xlsx-Figure_3-Unnamed_1
Caption: Source Data
Genes (10): IL13 RETNLB MUC5AC ARG1 IL10 IL4 TNF IL6 CLCA1 IL5

Column: 41467_2023_44040_MOESM4_ESM.xlsx-supplementary_figure_5-Unnamed_2
Caption: Source Data
Genes (7): IL10 RETNLB CLCA1 MUC5AC ARG1 IL4 IL5
